Gene lists read by software from the paper's tables and supplementary files (Rummagene). Names were converted to human gene symbols, whatever the organism studied; row order is not kept.

Genes (5): TRIM45, GAPDH, SIAH2, WDR72, ARHGAP4
Column: fgene-15-1292249.nxml-TABLE_1-Symbol

Genes (6): GAPDH, WDR72, TRIM45, SIAH2, ARHGAP4, BCL2
Column: fgene-15-1292249.nxml-TABLE_2-Symbol

Genes (27): CREB5, AKT3, ACP5, AICDA, AIM2, CD22, AIF1, ACADM, CCR2, BTN2A2, B3GAT1, ASB2, ASGR2, CCL3L1, CBX6, ACAP1, CYP27A1, IL17A, ABCD1, ABHD3, ABAT, GIPR, ADAMTS3, ATM, ACTN4, ADRM1, CD70
Column: Table2.XLSX-Sheet1-ADAM28

Genes (26): CD101, CD14, APOL3, AHCYL1, IL17RA, TBX21, AHSA1, CASP3, AXL, C1QC, CYBB, ADAM12, CDK5R1, CFP, CSRP2, AQP9, BIRC3, DAB2, CCNA2, SMCO4, CCL1, AHNAK, DDX55, CD72, CPA3, CDA
Column: Table2.XLSX-Sheet1-CD180

Genes (26): BST2, CCL14, C2CD4A, PDCD1, CD2, ASGR1, CHST15, DYRK2, C1GALT1C1, DAPK1, CDKN3, ADAM8, CASQ1, C5orf15, BTN3A2, IRAG2, CLEC5A, CAPG, CD109, CMA1, ARHGAP10, BRIP1, ADCY9, DDX17, ALDH1A2, NIBAN3
Column: Table2.XLSX-Sheet1-CD79B

Genes (27): ATP10D, CNPY3, S100A12, CD86, DLC1, CTSG, CDH2, CCL3L3, CCT6B, CCL23, CLCN5, C2CD4B, FOSB, FCRL1, CD1D, CD300E, AQP3, CDHR1, HIGD1A, ALDH3A2, BCL6, AHCYL2, F13A1, C1orf54, CCL20, RPL37A, FOXP3
Column: Table2.XLSX-Sheet1-BLK

Genes (27): FCRL3, UPK3A, CCL26, PGGHG, C3AR1, CNPY4, IDH3A, ALDH9A1, ALCAM, DCAF12, CD37, CCL4, RRP12, ENPP1, CD200, NOTCH3, APOBEC3A, CRTAM, CXCR4, CARD8, CA2, FCER1G, ITGA4, DNAJC12, CD207, DARS1, ARHGAP15
Column: Table2.XLSX-Sheet1-CD19

Genes (27): ACTG1, CCL5, DUSP6, FCRL5, CD83, AKR7A3, FCGR3B, FCGR2A, CASP5, CREB1, ALOX15, CD300LB, DYNLL1, BMI1, L1CAM, CSF2RA, CD3D, DRC2, CCR5, CCL18, FCER1A, IL3RA, GPR183, DOCK9, CD302, B3GALNT1, CPM
Column: Table2.XLSX-Sheet1-MS4A1

Genes (27): MAGED1, FCRL4, LIPA, CD3E, CEACAM3, FCRLA, ANXA5, FCGR2B, CCNB1, ATP5F1B, CD160, CD209, FGF7, FCN1, CNR1, GNAI1, CRTC2, NR4A3, CTSZ, GPRC5C, AMT, GPR137B, MMP25, CD84, EXOSC9, BBS12, BZW2
Column: Table2.XLSX-Sheet1-TNFRSF17

Genes (26): CXCL1, FGF2, NUCB2, HDAC9, BST1, IL17C, ATP5MG, HAL, CD33, CD55, FCGR3A, ARL1, CD63, MYC, LRP1, CCR7, FKBP4, CD3G, GRIN1, ATP6V1B2, CRTC3, EZH2, CNR2, LAMP3, ST3GAL6, FTL
Column: Table2.XLSX-Sheet1-IGHM

Genes (27): IL17F, GLUD1, HLA-DQA1, CYTH1, GDE1, CFLAR, NRP2, CD69, ATP6V1A, CD151, DEPDC5, CD36, GPR18, INKA2, CSF2, OFD1, EIF1, LRRC42, HSPA6, COL4A1, ATIC, CFL1, RUNX2, FERMT3, HDGFL2, HLA-E, DUSP2
Column: Table2.XLSX-Sheet1-GNG7

Genes (27): DAZAP2, ITGA9, IL17RC, ATP5F1A, CD8A, PDE6C, CYLD, GM2A, EIF4A1, CEBPA, CMKLR1, OSBPL1A, GPSM3, KRT86, KLRC1, DAXX, SORL1, CD47, MARCO, IL34, BCL2L1, OGT, PORCN, FFAR2, ESCO2, CDK5, HVCN1
Column: Table2.XLSX-Sheet1-MICAL3

Genes (27): CTBS, MLST8, FPR1, RNASE3, PDIA4, GUSB, DGKH, PSMC4, DAPP1, C1QB, CETN3, IL17RE, FUT4, PKD2L2, CD48, SOX5, MMP12, ETS1, MAK, ADA2, PDE4B, IL10RB, ELMO2, CAPZA1, NCOA4, RUBCN, IL18BP
Column: Table2.XLSX-Sheet1-SPIB

Genes (26): ICAM2, SERTAD2, CLEC10A, SNURF, GPR65, FPR2, EXO1, LILRA5, CSE1L, UPP1, KLRF1, IL4R, NEFL, CD52, PHLDA1, CXCR1, DLL4, NCF1, FCRL6, IL1RN, STAT5A, FYN, ELMOD3, IL23A, MNDA, S100A4
Column: Table2.XLSX-Sheet1-HLA-DOB

Genes (26): EXOC6, PDGFRL, SPCS3, SIGLEC8, HIVEP2, LGALS1, ITGAL, FRAT2, MRC1, PLA2G4A, FLT3LG, DPYD, CD53, ENTPD5, SIRPA, ILDR1, STEAP4, NOL11, IL32, CLEC4A, GLIPR1, RDX, IL5RA, IL21R, STAT5B, GEMIN6
Column: Table2.XLSX-Sheet1-IGKC

Genes (27): TLR9, GSS, CD59, KIR2DS1, TMED2, PTGS1, GNLY, MS4A6A, RRAGD, RAB27B, LAMP2, MGAM, ITGAM, NTRK1, IARS1, CCNA1, SLC6A4, MAPK7, MARCKSL1, METTL21A, P2RY10, P2RY14, GZMM, LONRF3, ERBB3, CSF1R, GPR27
Column: Table2.XLSX-Sheet1-PNOC

Genes (26): SH2D6, TACSTD2, KIR2DS2, PTGS2, KLHL7, DACH1, C5AR2, RBMS3, PARVG, CEACAM8, ITK, F11R, PELO, BTNL8, LILRB5, SP100, CD6, ENG, MBP, RARA, IFITM2, HAPLN3, TOGARAM2, CTSS, GPT2, REPS1
Column: Table2.XLSX-Sheet1-FCRL2

Genes (25): RNASE2, KIR2DS5, TNIP2, KIF11, RNF125, PLEK, RNF128, CXCR2, INPP5F, NOS2, PSAP, SYNM, EGR3, TXNIP, GZMA, ITGB1, CD68, FCAR, KLRG1, KRT80, SCG2, DAPK2, HLA-DMB, CLIC2, MMP15
Column: Table2.XLSX-Sheet1-BACH2

Genes (25): SRA1, TMPRSS3, MS4A2, PILRA, IGF1, PRSS23, SIGLEC1, ADGRE3, CD7, LAMC1, STAP1, KNTC1, DPP4, CAVIN2, ABCA1, PNPLA6, TNFRSF10C, HSPA4, COX7A2L, RAB38, GZMH, HLA-DPA1, PTGER2, CYRIA, ITGB2
Column: Table2.XLSX-Sheet1-CR2

Genes (22): LCORL, PLAU, SIGLEC14, CREB3L4, HSPB6, TMBIM6, GATA3, PTGIR, HLA-DPB1, ABCB1, PTGES2, BASP1, CD96, LRRC32, KLF5, FASLG, TNFRSF6B, ITGA2B, GZMK, TAGAP, NUF2, TNFRSF11A
Column: Table2.XLSX-Sheet1-TCL1A

Genes (22): PQBP1, IFI16, SIGLEC6, ST8SIA4, ADAMTS12, GABARAP, S100A8, ZCCHC2, IL2RB, BIRC5, TREM1, LMNB1, MC5R, PRC1, ISM2, TOX4, IGSF6, CSF3R, CSF1, LSP1, CFHR3, FCGR1A
Column: Table2.XLSX-Sheet1-AKNA

Genes (20): GPX1, CHRM3, LIME1, ANK1, CSNK2A2, LCK, NDUFB9, PSAT1, FN1, TAL1, TREML1, MICA, UBA52, SLC18A2, S100A9, HK3, STAB1, ITIH2, CDC25C, TEX264
Column: Table2.XLSX-Sheet1-ARHGAP25

Genes (19): CSTA, CDC7, KDM4C, RHOA, KRT23, IKZF1, MPZL1, CLEC7A, AMPD2, FSTL1, ULBP1, ANKRD22, PKM, TFEC, RGS1, LTK, MPL, NCAM1, VNN1
Column: Table2.XLSX-Sheet1-CCL21

Genes (17): TIPIN, SLC25A37, COL23A1, FES, RTKN2, PROK2, NFKBIA, NCR2, FABP1, CLTB, KIR2DS4, FUCA1, CENPF, NKG7, B3GALT2, SFXN3, CSTB
Column: Table2.XLSX-Sheet1-CD27

Genes (17): TNFSF14, PIK3IP1, CAMTA1, NRP1, NPL, SIRPG, SETD7, CXCR6, KIRREL3, CTPS1, SAMSN1, COL4A4, RALB, C1orf162, TPK1, GBP3, FABP5
Column: Table2.XLSX-Sheet1-CD38

Genes (16): CTSD, PDCD1LG2, TREML4, UQCRB, FADD, DHFR, SMAD4, PTRH2, RETNLB, SIK1, COL5A3, SELL, CCR9, FZD2, SDCBP, GLS2
Column: Table2.XLSX-Sheet1-CLEC17A

Genes (16): USP9Y, STX4, TIMM13, CD40, MFAP3L, VNN2, RNF141, NFATC2IP, EVI5, GASK1B, FST, TRIB2, GRB2, DAB1, PDCD6, TRAT1
Column: Table2.XLSX-Sheet1-CLEC9A

Genes (14): PTGDR2, GSTA4, GATA2, ZAP70, HNMT, LST1, DLEU7, PRDX1, TRADD, MICB, SEC14L1, WIPF1, XPO6, MINPP1
Column: Table2.XLSX-Sheet1-CLECL1

Genes (13): BCL2, CLEC4C, KIR2DL1, SLC15A3, MSRB1, GMPR, IFT80, VIM, HELLS, RPS24, ZCRB1, RAE1, DOC2B
Column: Table2.XLSX-Sheet1-Unnamed_28

Genes (11): RAET1E, IL26, HDC, EMP3, RPS7, XRCC6, CD4, EMP1, CDC5L, TNFAIP2, KIR2DL3
Column: Table2.XLSX-Sheet1-Unnamed_29

Genes (10): FGF18, RPS9, HEY1, UBD, LAIR2, NME8, CD300LF, SIGLEC7, F12, KIR3DL1
Column: Table2.XLSX-Sheet1-Unnamed_30

Genes (9): DBNL, FUT5, KIR3DL2, ACTR3, ABTB1, SIGLEC9, FRMD4A, HOXA1, FURIN
Column: Table2.XLSX-Sheet1-Unnamed_31

Genes (9): RAB1A, NCR1, TYRO3, HS2ST1, GAB3, FZR1, KLHL21, CRYBB1, CCL13
Column: Table2.XLSX-Sheet1-Unnamed_32

Genes (7): GATM, CHST12, PHRF1, HS3ST1, SLA, HRH1, FOSL1
Column: Table2.XLSX-Sheet1-Unnamed_33

Genes (7): HLA-DQA2, IGFBP5, BCL11B, GFPT2, TSLP, WNT5B, CLIC3
Column: Table2.XLSX-Sheet1-Unnamed_34

Genes (6): SLC7A7, KANK2, SIGLEC5, IVNS1ABP, GPR25, CDH3
Column: Table2.XLSX-Sheet1-Unnamed_35

Genes (6): MYL6B, SPP1, GREM2, LDB3, SLAMF9, KIR2DL2
Column: Table2.XLSX-Sheet1-Unnamed_36

Genes (1353): DNAI3, HDAC4, DYNC1I2, UBA1, PEX7, WDHD1, TBK1, SIK1, TRAF7, RNF5, BRCA1, ZSWIM2, ING2, ZBTB2, UBA6, RAD23A, WDR81, PACSIN3, TRIM44, DPF2, APAF1, PHOSPHO2-KLHL23, MINDY4, MAP1LC3B, BTBD3, TRIM71, RNF43, MARCHF2, AIRE, ZBTB25, BAZ1B, RNF135, SIAH1, USP17L22, CAPN15, DDB1, PIAS1, MYSM1, FBXL14, MINDY1, KLHL14, MARCHF7, BRCC3, COMMD3-BMI1, GGA2, PJA1, SENP8, RNF7, UBE2E2, CDC20B, UBE2F, STXBP5, RFPL4A, ATG5, ZBTB35, FBXO44, FYN, VCP, SART1, RFPL4B, GNB4, WDR13, RNF39, RBBP5, TRIM62, WDR33, CCNF, CORO2A, KBTBD12, TNIP3, SEC31A, RNF19A, ASB11, WSB2, TLE6, FEM1B, TRIM22, LRR1, USP2, RICTOR, UIMC1, BIRC3, RC3H1, SDCBP, AMFR, RNF123, BTBD19, SHKBP1, KCTD17, ARHGEF37, UBAC2, WDFY3, TINCR, FBXW2, UBTD1, DMXL1, ZBTB8B, ODAD2, DTX2, USP14, CBX4, NOL10, DNAI1, AHR, WDR5, TRIM32, ZBTB49, WDFY4, LLGL2, RNF114, NCF2, KMT2D, ZBTB1, DCAF8L1, MARCHF6, NOSTRIN, RAE1, NCK2, FBXW11, WDR75, FBXO8, KLHL25, OTUD7B, FBXO4, BTBD7, LATS2, RCHY1, RNF152, FBXO7, WDR3, NTNG2, UBE2B, IKBKG, USP17L7, GZF1, KCTD11, PLAA, MYCBP2, NEURL1B, FBXO6, CTTN, WDR6, RNF187, SIAH2, WDR91, USP43, LDB2, KLHL30, FBXO31, USP47, EIF3I, EML6, DCUN1D3, HECTD1, RNF168, ZBTB24, HACE1, PAN2, RNF19B, ASPSCR1, PSMD7, EML5, ATG12, RNF141, UBAP2, FNBP1L, HERC1, UBR2, USPL1, RNF31, GNB1, UFM1, SENP3, CRK, UBE2D3, RING1, CRBN, TRIM45, RAB40A, NBEAL1, RNF175, WDR25, CORO6, SOCS6, GABARAPL1, PACSIN2, DNAI4, OPTN, ZMIZ2, ASB8, COPS5, USP17L3, PSEN1, DDI2, PIK3R4, OTUD6A, UBE2Q1, TRIM26, NUP62, TRIM48, KLHL11, TBL1XR1, ARHGEF7, UBE3A, VCPIP1, UBE2Q2, DPF3, WDR59, MYO1F, BRAP, TNFAIP1, ZFAND5, IRF2BPL, NUP43, NSMCE1, PHF2, ANAPC1, TRIM68, ASB7, DCAF1, SH3GL2, WDR31, USP48, ZBTB41, CORO1C, LONRF3, ZNF106, DCAF12, KDM7A, TAB3, UBQLN2, DTX1, RWDD3, TRAF6, NEURL2, ZBTB9, ZC3HC1, RSPRY1, TRIM43, INTS12, KDM2B, UBXN1, FBXW10B, USP39, FBXL15, MARCHF5, TRAF2, PAAF1, USP24, USP19, RCBTB2, FBXO9, WDR72, PCGF2, MAP3K1, DDI1, SKIC8, JOSD2, HLTF, NUP37, NWD1, HECTD4, TRIM41, RIMBP3B, PRPF4, GGA1, UBE2D2, RABGEF1, PLCG1, RNF26, SENP5, MIB1, SATB2, ASB1, PELI3, MARCHF8, NBEA, UBE2R2, RMND5A, UBQLN1, SMARCAD1, UBR1, NOSIP, SRC, LZTR1, TRIP12, AURKA, KLHL21, ARIH1, SOCS2, FBXO28, THOC3, RIGI, CCNB1IP1, RNF223, CBLL2, JOSD1, HECTD3, UBL4A, ZFAND6, ZBTB33, UBQLN4, UBB, WDR45B, TDRD3, DCAF12L1, BCAR1, ITSN1, USP49, RFFL, NSD3, FBXL4, ANAPC13, DTX3L, SORBS2, UBAP1, UBXN7, UFC1, SH3PXD2B, AHI1, KLHL4, KLHL7, BMI1, ZBTB14, HOXB4, SH3GL3, USP45, MKRN1, NSD1, UHRF1, RNF217, UFL1, RBBP4, ITSN2, SMURF1, SENP7, GNB5, SENP6, MAP1LC3B2, GNB2, NEDD4L, DCAF8L2, RIMBP3, FBXW7, SH3KBP1, TRIM37, USP27X, NSMCE2, USP17L13, MAP3K11, RYBP, BIRC7, HERPUD1, RAD18, SPART, RNF40, BAP1, NACA, NPLOC4, OTUD4, VAV2, ZBTB3, STAC3, UBOX5, RNF10, GGA3, NBEAL2, TRIM6-TRIM34, GRAP2, USP1, UBTD2, ZBTB44, USP17L8, FBXL6, CHD3, TAX1BP1, BIRC2, STRN, USP12, ZC3H12A, SLX4, UBE3D, BUB3, NPHP1, EPN3, EIF3H, WIPI2, CDC23, N4BP2, SH3PXD2A, USP17L19, GABARAPL2, TRIM52, TRIM11, OSTF1, IRF2BP1, RNF150, FBXO40, USP13, VPS18, MARCHF10, KLHL10, POLK, RNF44, WDR62, NSFL1C, KLHL15, DNAAF10, TOM1, PCGF5, UBE2S, RLIM, DCAF12L2, WDR27, FZR1, USP11, TBL3, SEH1L, WDR20, SHPRH, NSD2, UBE4B, TRIM10, TNK2, NACC1, TRIM39, DNMBP, FBXW9, WDR11, USP17L17, RBBP6, SKP1, POLH, WRNIP1, C10orf90, MARCHF11, URM1, KLHL33, NOD2, KLHL41, UPF1, POC1B, CORO1B, UBE2L5, EP300, PIAS3, WDSUB1, MAP1LC3C, JADE1, CUL5, MAP1LC3A, ABTB1, KCTD3, PPP2R2D, DNAI2, USP31, LOC102724159, HGS, USP16, WDR88, MIOS, UBE2O, TRIM74, RAD23B, PIAS2, USP8, SOCS3, SORBS3, CD2AP, ABL1, HIC1, UBL3, CHD5, LONRF2, ABTB2, ZNRF3, RNF185, ATG7, MDM2, RNF34, DCAF4, EIPR1, PPARG, USP50, UFSP2, FEM1C, WDR47, USP17L20, FBXO45, CUL9, WDR70, TRPC4AP, CCRL2, KLHL29, SUMO4, TRIM50, NHLRC1, NSMAF, UBE2V1, WDR12, TRIM7, OTUD7A, NAE1, WDR18, BRSK2, OTUD1, STRAP, GABARAP, PARP11, LASP1, UFSP1, CDC16, PWP1, MNAT1, RNF113B, ZBTB48, KLHL8, WDFY1, HERC3, RNF11, PAFAH1B1, UHRF2, TRIM72, VPS41, NEDD8-MDP1, TAB2, HIC2, BTK, WDR44, RNF216, OR2B11, CADPS2, COP1, ANAPC4, BTRC, SH3GL1, SQSTM1, SORBS1, ING1, BACH1, TRIM65, TRIM60, RAB40B, SKAP1, ESR1, MINDY3, MGRN1, UBL5, RNF215, UCHL3, ING4, UBE2I, USP9X, ELOB, TEP1, CDC34, KLHL12, STRN3, PLRG1, FBXO10, RIMBP2, GRB2, KLHL27, UBE2N, USP30, KATNB1, ZBTB17, DNAJB2, RNF125, TRIM47, RNF14, LRRC41, COPS6, UTP18, UFD1, RNF32, FANCL, FBXO25, OSTM1, PRKN, NLE1, RNF103, PI4K2B, WDR83, USP17L11, RHBDD3, RACK1, ZBTB20, ERCC6, EPS15, EML3, ZBTB6, ZBTB34, PPARA, PRKAA1, RAB40C, DCAF7, SAE1, CDCA3, NEDD1, UBXN4, KLHL38, LRWD1, CREBBP, CORO7, PPWD1, TRIM16, PPP2R2B, SEC13, SHARPIN, UBE2W, PHF21A, RNF182, SPRTN, FBXO32, TOLLIP, FUS, BRWD3, ZRANB3, GTF3C1, KBTBD13, UBC, USP4, RNF144A, XIAP, WDR49, OASL, SACS, CUL4A, PARD6G, ZBTB42, UBA2, BTBD1, PLCG2, ARHGAP10, EED, RNF157, LATS1, UBE2L3, CUL7, HERC2, USP15, TRIM73, ANAPC5, USP34, DZIP3, FBXO17, ZBTB7B, RNF41, ASB2, DCAF11, TRIM5, FAF2, CUL1, MDM4, ANAPC10, CFAP251, KCTD5, RNF115, UBE2L6, CHD4, ITCH, RPS27A, DCAF15, TSG101, HERC5, FBXO22, ANKIB1, MARCHF4, SCAF11, TOM1L1, SENP1, PEX12, UBR5, USP32, KCTD6, COPA, BAG1, EPN2, USP29, MTF2, AREL1, TRIM61, MALT1, ARHGAP26, WSB1, TRIM38, PSTPIP1, NACC2, ANKRD13D, ASB9, KLHL22, TAF5, RNF113A, RBBP7, TBL2, WDR38, FBXL8, USP33, SOCS5, AAMP, NUB1, USP53, ZBTB38, FBXL2, SATB1, HIRA, SPSB4, TRIM27, WDTC1, WDR55, USP51, BRWD1, CBLC, USP6, UBE2E3, NEDD8, UBE2T, TBL1Y, FANCD2, CFAP44, DYNC2I1, TNRC6C, RBX1, DCUN1D5, SKP2, G2E3, MAPKBP1, MINDY2, UBASH3B, PELI1, PHRF1, UCHL1, NOD1, CORO1A, GRAP, TECR, KMT2C, ZBTB4, UBE3C, USP40, UBXN2B, TRAF5, ATG16L1, WWP1, DTL, ANAPC11, STAMBP, ELP2, RNF144B, PDLIM2, MID2, CYLD, WWP2, USP28, UBE2E1, TNIP1, USP9Y, ABI2, USP10, PRKAA2, ASAP1, KLHL31, DCAF16, STC1, VHL, NFX1, UBXN6, LNX1, RNF146, DTX3, FYCO1, TRIM13, GTF2H2C, POC1A, ZBTB5, FXN, ATG16L2, RNF151, RNF38, KCTD21, OTUB1, USP21, UBE2M, SKAP2, ISG15, KAT2B, WDR90, PPIL2, DMXL2, LTN1, GNB3, RPTOR, MUL1, KBTBD2, ZBTB46, ABTB3, SSR3, STAM2, VEZF1, KAT6A, ZBTB37, YES1, CHFR, RNFT1, KLHL23, NEBL, RHOBTB3, FBH1, MLST8, TRIM40, USP5, WDR7, KBTBD7, ARPC1B, WRAP53, GRWD1, KLHL36, TRIM2, RNF121, RNF6, TOPORS, SENP2, VPS36, MNMIP1, DYNC2I2, STAC2, DCAF13, MED16, KDM2A, TRIM8, KDM5D, DCAF6, CPNE1, CASS4, OTUB2, USP37, CORO2B, KLHL35, PSMD4, TAF1D, BTBD6, MARK4, TBL1X, MARK2, ZFAND4, KLHL40, ZBTB21, RNF170, RASD2, ATXN3, PHF10, MID1, SUMO3, LONRF1, ANAPC2, SYVN1, ZBTB18, WDR48, TRIM66, RNF20, HUWE1, TRIM36, PHF14, KBTBD3, ZBTB47, BIN1, KLHL34, CCIN, ELOC, RNF130, MSL2, KLHL32, ASB4, WDR1, PARD6A, BLK, VAV1, PREB, UBE2NL, TLE3, KDM5B, WDR89, ZBTB7C, USP17L1, ABI3, ARK2C, FBXL20, SETMAR, ZBTB40, ING3, USP17L15, ATG10, UBXN11, RBCK1, DMWD, IFT122, RNF167, PAK1IP1, USP18, WDFY2, RNF128, CNOT4, NEDD4, EPS15L1, STAC, CHAF1B, PPP1R13L, KLHL9, GEMIN5, UBE4A, UBE2J2, ZFP91, SPSB2, RC3H2, DNAJC2, UBE2H, BARD1, TRIM25, SNX9, MIB2, WRAP73, STUB1, EML4, KMT2B, UBD, UBE2A, KBTBD6, ZMIZ1, BCL6B, UBL7, MARK1, HCK, WDR5B, ENC1, USP17L2, TRIM54, FCHSD1, KLHL28, CFAP52, GNB1L, TRIM31, USP17L21, WDR86, USP25, TRIM51, YAF2, RNF208, TRIML1, OTUD3, SNRNP25, BAZ1A, PCGF6, ASB14, FBXL12, RNF181, PCGF1, SPAG16, MARK3, MARCHF1, ING5, CRKL, ZNRF2, TRIM21, LAPTM5, IBTK, ARPC1A, RNF13, UBQLN3, UBXN2A, TTC3, PEX10, UTP4, RAB40AL, UBE2D4, USP17L18, RNF4, ATG3, FBXO11, UBLCP1, USP36, ASAP2, C17orf78, WDR45, LRSAM1, TRIM55, UBXN8, ARHGEF6, BIRC6, UTP15, FBXW8, USP44, WDR74, GAN, EML1, PIAS4, TLE1, BTBD2, DCAF10, CUL2, FBXO15, TRAF3IP2, DCAF8, PRPF8, DYNC1I1, WDR77, RNF220, KLHL6, AUP1, DCAF17, LLGL1, SF3A1, MARCHF3, TNIP2, ILRUN, PEX2, PML, KLHL24, PRPF19, ZBTB16, HECW1, ARIH2, FAAP20, TRIM15, USP26, UBA3, KDM5C, ASB6, RNF212, UBE2G1, SPATA13, UBE2V2, KCTD9, TRIM63, CSTF1, TBCB, ZBTB43, USP17L4, DNAJC6, USP17L10, TRAIP, BOP1, NEURL3, TRAF3, EML2, FBXW5, PCGF3, HDAC6, RFWD3, RNF126, DPH7, WDR53, UBA52, SH3D19, RRP9, UBQLNL, TRIM6, TP53BP2, MAP3K10, WDR41, FAF1, OTUD6B, KDM5A, ABI1, THOC6, MYNN, COPB2, LYN, PPP2R2A, UBE2G2, MAP3K2, FBXL5, IFT80, SMURF2, UBA7, ANAPC7, SOCS1, SUMO2, RNF2, SOCS4, ZBTB45, UBE2C, NCK1, BAG6, ASB12, STAM, PELI2, PATZ1, USP22, TMEM129, MAP2K5, TRAF4, TRIM23, KEAP1, UBE3B, TBC1D31, UBXN10, DTX4, DCAF5, ZFAND2B, MED8, WDR54, RNF166, SPOP, UBE2K, WDR4, SEC31B, UBFD1, FAM53C, FBXW10, ARNT, PJA2, E4F1, DCUN1D1, KLHL42, DCAF4L2, UBAP2L, CIAO1, UBA5, USP17L12, GTF3C2, USP7, UCHL5, CBL, CUEDC1, TRIM46, MARCHF9, KMT2A, CUL3, TRIM4, TRIM3, TAF5L, ZBTB11, NXF1, BCL6, DCUN1D2, ZBTB39, TNFAIP3, CDC27, UBE2D1, RNF148, RNF145, TMF1, TRIM28, KLHL20, ZBTB8A, PSEN2, KBTBD4, FBXL3, RNF213, OTUD5, CUL4B, UBR4, KCTD13, SOCS7, WDR43, AP1G2, POLI, BTBD9, ANKRD13A, CORO7-PAM16, MAP3K21, ADRM1, BTBD18, EPN1, RNF225, RNF122, ERCC8, DIDO1, DHX36, KIF21A, FBXW4, HECTD2, ZBTB7A, KLHL5, AMPH, KIF21B, USP3, MPND, TAF3, USP38, RNF222, SPSB1, KCTD2, LCK, VAV3, FBXL19, SCAP, CFAP57, USP54, RNF212B, TMUB1, CDC40, KLHL18, SNRNP40, FBXL17, FBXO30, FGR, DAW1, RNF24, UBASH3A, WDR17, TRIM17, NUP153, BACH2, WDR97, USP17L24, SPOPL, WDR26, RNF186, BPTF, RAG1, SH3RF3, WDR37, PWP2, RCBTB1, DDB2, KLHL26, UBE2J1, MYLIP, ABL2, FAU, FAN1, RHOBTB2, USP42, PACSIN1, FBXO33, ZNRF4, SH3YL1, GRAPL, PDZRN4, TRIM56, KLHL2, KLHL13, KBTBD8, CUEDC2, UBE2U, NEB, STAMBPL1, TLE4, RNF25, WDR24, RANBP2, PPP2R2C, RIMBP3C, UBL4B, NCF4, REV1, PEDS1-UBE2V1, TLE2, CBLB, RNF139, CISH, RNF8, CDC26, NEDD9, TRIM59, HERC4, WDR64, TOM1L2, WDR76, KLHL1, ASB15, UBE2Z, TRIM24, YOD1, FBXO3, MAP3K3, MIDN, USP17L5, WDR36, PDZRN3, IFIH1, MAP3K9, TMEM183A, TSPOAP1, KLHL17, USP20, ZBTB22, CBLL1, PRKCI, LYST, PSMD14, WDR87, USP46, STRN4, TRIM33, RNF149, MYO1E, DPF1, SH3RF2, RNF133, INPPL1, KCTD10, TRIM69, NCF1, PARD6B, IVNS1ABP, TRIO, PPP2CA, PPP1R13B, ZRANB1, RNFT2, KCMF1, FBXO2, RHOBTB1, PHF8, HCLS1, RNF138, AHCTF1, ZNRF1, FBXO42, ATXN3L, UBAC1, SPTAN1, STXBP5L, EFCAB8, SIK3, USP35, WDR82, DENND3, ELOA, ZBTB10, FCHSD2, MAP3K5, KLHL3, PHIP, TMUB2, NBR1, TRIM35, FBXL7, SMU1, TRIM58, SRM, TFG, HECW2, TRIM9, SH3RF1, RNF180, PHF1, BFAR, KCTD7, RNF111, SUMO1, IFT172, GCH1, HERC6, ANKRD13B, ARHGAP4, CDC20, BTBD8, AMBRA1, FBXO48
Column: Table1.XLSX-symbol-SYMBOL

Paper: PMC11390591
